Gene lists read by software from the paper's tables and supplementary files (Rummagene). Names were converted to human gene symbols, whatever the organism studied; row order is not kept.

Genes (25): C4A, CFB, KLK6, CHGA, A1BG, NPTX2, SPON1, IGFBP2, SORCS1, NBL1, CADM3, PTGDS, PCSK1N, NRXN2, B2M, SOD1, OGN, GFAP, CD14, NPTX1, ENPP2, CST3, APOD, NEGR1, VGF
Column: HBM-43-2519.nxml--Gene
Caption: 2005 is considered to impose local consistency and smoothness within the same protein. Table **3**  Proteins with top loading magnitude in PC1, PC4, and PC5NBL1SPON1SORCS1PCSK1NPTGDSNEGR1CD14CADM3B2MNPTX2IGFBP2NPTX1KLK6APODNRXN2CST3SOD1VGFENPP2C4ACFBGFAPOGNCHGAA1BG

Paper: PMC9057105
